Paper: PMC10663926
Gene lists read by software from the paper's tables and supplementary files (Rummagene). Names were converted to human gene symbols, whatever the organism studied; row order is not kept.

Column: main.nxml--Movements
Caption: As shown in **Table 6**  Jumping ground reaction force of different movements (N)C1F1C2C3F2F3F4C4F5C5C6P
Genes (9): OCA2, C2, F5, F2, C4A, F3, C3, C5, C6
